Paper: PMC6289441 (part 2 of 2)
Gene lists read by software from the paper's tables and supplementary files (Rummagene). Names were converted to human gene symbols, whatever the organism studied; row order is not kept.

Column: pone.0208526.s002.xlsx-TIAR_vs_GFP-ID
Genes (876): ABCA10, ABCA13, ABCA8, ABCC4, ABHD13, ABTB3, ACP3, ACSBG1, ACSL5, ACTBL2, ACTL8, ACTN2, ACVRL1, ADAM22, ADAM32, ADCY10, ADCYAP1, ADCYAP1R1, ADGRA2, ADH1C, ADM2, ADPRM, AFAP1L2, AGAP2, AJUBA, AKAP12, AKR1B10, AKR1C1, AKR1C2, AKR1C3, ALB, ALDH1A3, ALDH3B1, ALDH8A1, ALOXE3, AMBN, ANGPTL2, ANK1, ANKFN1, ANKRD1, ANKRD10, ANKRD24, ANKRD31, ANKRD37, ANKRD45, ANKRD53, ANKRD6, ANXA1, ANXA6, AP3B2, APLN, AQP1, AREG, ARGLU1, ARHGAP4, ARHGEF7, ARL14EPL, ARL9, ARRDC3, ASB9, ASNS, ATAT1, ATF3, ATP10A, ATP11A, ATP2B3, ATP5MF, ATP7B, B3GALNT1, B3GAT2, B4GALNT4, BAAT, BCKDHB, BDNF, BEND6, BEST1, BIVM, BNIP5, BRME1, BRS3, BST2, BTBD19, BTN3A2, C14orf39, C16orf89, C19orf18, C19orf38, C1QL2, C1S, C5, C5AR1, CABP7, CACNA1D, CACNA1H, CACNG4, CAGE1, CALB1, CALCR, CALHM5, CAPN6, CARS1, CARS2, CASS4, CATSPERE, CBLN1, CCBE1, CCDC167, CCDC38, CCDC81, CCKBR, CCL2, CCL26, CCN3, CCNC, CCNP, CCR4, CCT6B, CD109, CD163L1, CD200R1, CD247, CDA, CDC16, CDH23, CDH4, CDHR1, CDKN2D, CDT1, CEACAM20, CEBPB, CEBPG, CEP43, CFAP251, CFAP53, CFAP61, CHAC1, CHAMP1, CHD2, CHRNA4, CHRNE, CLASRP, CLCN4, CLDN6, CLDN9, CLN5, CLSTN2, CLYBL, CMYA5, CNPY1, CNRIP1, COL18A1, COL19A1, COL2A1, COL4A1, COL4A2, COL4A3, COL5A1, COL5A3, COL9A2, COL9A3, COXFA4L2, CPA2, CPA4, CPEB4, CPLX1, CPNE4, CPNE7, CRABP1, CREBRF, CRISPLD2, CSAG1, CSAG3, CSDC2, CSMD2, CSPG4, CSRNP1, CTH, CTSZ, CUL4A, CUX2, CXCL11, CYP1A1, CYP26A1, CYP2C18, CYP2C9, CYP2E1, DCLK3, DCUN1D2, DDIT3, DDIT4L, DDR2, DEGS2, DEUP1, DHRS2, DKK1, DLL4, DMGDH, DMRT1, DNAAF11, DNAH12, DNAH17, DNAH3, DNAH5, DNAH7, DNAI1, DNAJC3, DNALI1, DNER, DOC2B, DOCK9, DRAXIN, DRC4, DRC5, DSC1, DSCAM, DUSP10, DUSP8, DUSP9, DZIP1, EBF1, EBPL, ECHDC2, EDNRB, EFCAB13, EFHB, EFL1, EFNB2, EFNB3, EGFL8, EMC9, EMILIN2, EMILIN3, ENO3, EPC1, EPHB6, ERCC5, ERVMER34-1, ESM1, ESRP1, ESX1, ETNPPL, ETV7, EXD1, F13B, FADS2, FAM163A, FAM184B, FAM209A, FAM222A, FAM43B, FAM53C, FARP1, FBLL1, FBP2, FES, FFAR4, FGF21, FGFR3, FILIP1L, FLNC, FNIP1, FOXQ1, FREM1, FRG2B, FRMPD2, FSCN1, FUT1, FUT3, FXYD6, G0S2, GABBR2, GABRA3, GABRE, GABRQ, GADD45B, GALNT12, GALNT13, GALNT16, GARIN1A, GARS1, GAS6, GBP1, GBP2, GBP5, GCNA, GDAP1L1, GFRA3, GFY, GIPC3, GJA1, GLIPR1, GLP2R, GLT1D1, GNAI1, GOLGA6D, GPC2, GPER1, GPR101, GPR158, GPR179, GPR180, GPR35, GPR50, GPR83, GPSM3, GPX3, GREB1, GREM2, GRIA3, GRIK5, GRIP2, GRM4, GRM5, GRPR, GRTP1, GSTP1, H1-0, H2AC25, H2AC6, H2AC7, H2AC8, H2BC18, H2BC21, H2BC26, H2BC5, H2BC8, H3C4, H4C14, H4C15, H4C8, HAP1, HBA1, HBEGF, HBQ1, HCCS, HCN1, HCN4, HDX, HEATR4, HFE, HKDC1, HLA-DOA, HLA-DPA1, HLA-DQB1, HLA-DRB1, HMGA2, HS3ST1, HS3ST2, HSF2BP, HTR7, HYDIN, HYLS1, ICAM4, IFITM1, IFITM10, IGDCC3, IGF2, IGFBP3, IGSF1, IKBKE, IL13RA2, IL16, IL7, ING1, INHBE, INSC, INSM2, IPO5, IQUB, IRF8, IRGM, IRS2, IRS4, ITGA9, ITGAM, ITPR3, IZUMO4, JAM2, KCNE2, KCNJ2, KCNJ3, KCNJ4, KCNJ8, KCNK10, KCNK2, KCNMA1, KCNN2, KCNQ2, KCTD12, KCTD19, KDF1, KDM6A, KDR, KHDC1, KISS1R, KLC3, KLF4, KLHDC1, KLHL41, KRT17, KRT222, KRT80, LAMA1, LAMP1, LARP6, LCT, LENG1, LGALS3, LGSN, LIN28B, LMO2, LMO7, LNX1, LOC124903372, LOXL4, LRAT, LRATD1, LRCH2, LRP2, LRP2BP, LRRC4, LRRC53, LRRC7, LRTM3, LSAMP, LUM, LURAP1L, LVRN, LZTS3, MACC1, MADCAM1, MAGEA12, MAGEA2, MAGEA2B, MAGEA3, MAGEA6, MAGEB17, MAGEC2, MAGEH1, MAL2, MAN1C1, MAP1LC3B, MAP3K7, MAP7D2, MAPK13, MASP2, MATK, MATN3, MCF2L, MEGF6, MEIG1, MEIOC, MEOX1, MEP1A, MERTK, MEST, MGAM, MGAM2, MGAT3, MID1IP1, MITF, MLXIPL, MMP12, MMP2, MMP8, MRC2, MROH8, MTG1, MUC22, MYC, MYCBP2, MYH15, MYO1A, MYO1H, MYOCD, MYOM2, MYOZ2, MYRIP, MZT1, NAXD, NCKAP1L, NCKAP5, NDFIP2, NDRG1, NECTIN4, NEDD9, NEFH, NEK11, NEK3, NES, NEUROD4, NHLH1, NHLRC1, NHS, NIBAN1, NKAIN1, NKX1-2, NKX6-2, NOL12, NOS2, NOXO1, NPIPB15, NPR3, NPTX1, NPW, NR1H4, NRG1, NRM, NRXN1, NT5E, NTN1, NTNG1, NUPR1, NXF3, NXPH2, NYNRIN, OASL, ODAD4, OLFM4, OPRD1, OR2B6, OSGIN1, OSTN, OTOP2, OVGP1, OXGR1, PACRG, PADI2, PAK3, PANX2, PAPLN, PAPPA, PAPPA2, PAQR8, PASD1, PAX7, PCCA, PCDH17, PCDH8, PCID2, PCOLCE, PCP4L1, PCSK1, PCSK2, PDE1C, PDE4A, PDE6G, PDZD4, PDZK1, PEG3, PEX5L, PGCKA1, PGR, PHEX, PHF24, PHLDA2, PHYHIPL, PID1, PIEZO2, PIK3CG, PKDCC, PLA2G3, PLA2G4C, PLA2G7, PLCL1, PLEKHA6, PLIN2, PLIN4, PLK2, PLK5, PLXND1, PNPLA3, PODNL1, POGLUT2, POU4F1, PPEF1, PPM1J, PPP1R15A, PPP2R2B, PPT2, PREX2, PRIM1, PRODH, PROK2, PROM1, PRR20G, PRRT1, PRSS36, PRSS8, PSG8, PTGER3, PTGER4, PTGFR, PTGIS, PTK7, PTPRH, PTPRN, RAB17, RAB20, RAB33A, RAB39B, RAB9A, RAC3, RAD9B, RADIL, RAP2A, RAPGEF3, RASA3, RASD1, RASGEF1A, RASSF4, RBM24, RBM26, RBP1, RBPMS2, RCSD1, RELN, RENBP, REPS2, RFPL4A, RFPL4AL1, RFTN2, RGS17, RGS6, RGS7BP, RHAG, RHOH, RIBC2, RIMBP2, RIN3, RINL, RNF148, RNF180, RNF183, RNF227, RNLS, RORB, ROS1, RPL3L, RPP25, RUBCNL, RXFP1, RYR2, S100A16, SAMD12, SAMD9L, SARNP, SAXO2, SBSN, SCARA5, SCARF2, SCG2, SCG5, SCIN, SCN4B, SCNN1G, SCUBE1, SCUBE3, SDK2, SELENOM, SELENOP, SELL, SELPLG, SEMA3B, SEMA5B, SEPTIN12, SERPINB8, SERPINF1, SERTAD1, SESN2, SEZ6, SFN, SFRP1, SFRP5, SH2D4B, SH2D5, SH3BGR, SHFL, SHISA4, SHISAL2B, SHPK, SHROOM2, SIM1, SKOR2, SLAIN1, SLC15A1, SLC16A5, SLC16A7, SLC1A1, SLC24A3, SLC24A4, SLC25A29, SLC29A1, SLC35D2, SLC35D3, SLC38A4, SLC3A2, SLC43A3, SLC6A13, SLC6A9, SLC7A3, SLC9A3, SLITRK3, SMC1B, SMIM43, SMIM47, SMPD3, SMPX, SNAI1, SNAI2, SOCS1, SOX21, SOX3, SOX30, SPANXN5, SPARC, SPON1, SPRY2, SPX, SQLE, SRSF12, SSTR1, SSTR2, STAR, STC1, STK24, STK32A, STMN4, STS, STUM, STX8, STXBP5L, SULT1C4, SULT2A1, SV2B, SYN1, SYNDIG1, SYNDIG1L, SYT17, SYT2, SYT4, SYT5, TAC1, TAL1, TAP2, TAS1R3, TBC1D4, TBX15, TBX21, TBX4, TCAF2, TCEAL9, TCEANC, TCHH, TENM1, TENT5C, TERT, TEX30, TF, TFDP1, TFEB, TGDS, TGM3, THAP1, THBS1, THSD7B, TIAL1, TINCR, TIPE1, TLCD3B, TLL1, TM9SF2, TMC3, TMEM132E, TMEM151A, TMEM160, TMEM179, TMEM184A, TMEM200A, TMEM220, TMEM26, TMEM63B, TMEM79, TMPRSS5, TMPRSS9, TMSB4X, TMTC4, TNFRSF11B, TNFRSF12A, TNFRSF9, TNS2, TOX, TP63, TPH2, TPP2, TRAF5, TRAPPC5, TRIB3, TRMT9B, TRPC4, TRPC6, TRPM2, TSC22D3, TSHZ2, TSLP, TSPAN11, TSPAN18, TSPAN19, TSPOAP1, TTC21A, TTC34, TTYH3, TUBB3, TUBGCP3, TUFT1, TUSC1, TXK, TXLNB, TXNIP, TYW1B, UBAC2, UGGT2, UGT3A1, ULK2, UNC5A, UNC79, UNC80, UPF3A, USE1, USP17L2, USP17L7, VARS2, VAT1L, VAV1, VSTM2B, WDFY2, WDR4, WDR47, WNT5B, WNT6, WSCD2, XBP1, XKR7, YBX2, ZACN, ZBTB12, ZDHHC19, ZDHHC22, ZFP36, ZFX, ZIC2, ZIC3, ZIC5, ZNF208, ZNF222, ZNF280A, ZNF280C, ZNF354C, ZNF425, ZNF43, ZNF441, ZNF442, ZNF474, ZNF486, ZNF488, ZNF532, ZNF610, ZNF671, ZNF737, ZNF738, ZNF773, ZNF844, ZNF85, ZNF93, ZP3, ZRSR2

Column: pone.0208526.s002.xlsx-TIAR_vs_GFP-Gene_Symbol
Genes (874): ABCA10, ABCA13, ABCA8, ABCC4, ABHD13, ABTB3, ACP3, ACSBG1, ACSL5, ACTBL2, ACTL8, ACTN2, ACVRL1, ADAM22, ADAM32, ADCY10, ADCYAP1, ADCYAP1R1, ADGRA2, ADH1C, ADM2, ADPRM, AFAP1L2, AGAP2, AJUBA, AKAP12, AKR1B10, AKR1C1, AKR1C2, AKR1C3, ALB, ALDH1A3, ALDH3B1, ALDH8A1, ALOXE3, AMBN, ANGPTL2, ANK1, ANKFN1, ANKRD1, ANKRD10, ANKRD24, ANKRD31, ANKRD37, ANKRD45, ANKRD53, ANKRD6, ANXA1, ANXA6, AP3B2, APLN, AQP1, AREG, ARGLU1, ARHGAP4, ARHGEF7, ARL14EPL, ARL9, ARRDC3, ASB9, ASNS, ATAT1, ATF3, ATP10A, ATP11A, ATP2B3, ATP5MF, ATP7B, B3GALNT1, B3GAT2, B4GALNT4, BAAT, BCKDHB, BDNF, BEND6, BEST1, BIVM, BNIP5, BRME1, BRS3, BST2, BTBD19, BTN3A2, C14orf39, C16orf89, C19orf18, C19orf38, C1QL2, C1S, C5, C5AR1, CABIN1, CABP7, CACNA1D, CACNA1H, CACNG4, CAGE1, CALB1, CALCR, CALHM5, CAPN6, CARS1, CARS2, CASS4, CATSPERE, CBLN1, CCBE1, CCDC167, CCDC38, CCDC81, CCKBR, CCL2, CCL26, CCNC, CCNP, CCR4, CCT6B, CD109, CD163L1, CD200R1, CD247, CDA, CDC16, CDH23, CDH4, CDHR1, CDKN2D, CDT1, CEACAM20, CEBPB, CEBPG, CEP43, CFAP251, CFAP53, CFAP61, CHAC1, CHAMP1, CHD2, CHRNA4, CHRNE, CLASRP, CLCN4, CLDN6, CLDN9, CLN5, CLSTN2, CLYBL, CMYA5, CNPY1, CNRIP1, COL18A1, COL19A1, COL2A1, COL4A1, COL4A2, COL4A3, COL5A1, COL5A3, COL9A2, COL9A3, COXFA4L2, CPA2, CPA4, CPEB4, CPLX1, CPNE4, CPNE7, CRABP1, CREBRF, CRISPLD2, CSAG1, CSAG3, CSDC2, CSMD2, CSPG4, CSRNP1, CTH, CTSZ, CUL4A, CUX2, CXCL11, CYP1A1, CYP26A1, CYP2B6, CYP2C18, CYP2C9, CYP2E1, DCLK3, DCUN1D2, DDIT3, DDIT4L, DDR2, DEGS2, DEUP1, DHRS2, DKK1, DLL4, DMGDH, DMRT1, DNAAF11, DNAH12, DNAH17, DNAH3, DNAH5, DNAH7, DNAI1, DNAJC3, DNALI1, DNER, DOC2B, DOCK9, DRAXIN, DRC4, DRC5, DSC1, DSCAM, DUSP10, DUSP8, DUSP9, DZIP1, EBF1, EBPL, ECHDC2, EDNRB, EFCAB13, EFHB, EFNB2, EFNB3, EGFL8, EMC9, EMILIN2, EMILIN3, ENO3, EPC1, EPHB6, ERCC5, ERVMER34-1, ESM1, ESRP1, ESX1, ETNPPL, ETV7, EXD1, F13B, FADS2, FAM163A, FAM184B, FAM209A, FAM222A, FAM43B, FAM53C, FARP1, FBLL1, FBP2, FES, FFAR4, FGF21, FGFR3, FILIP1L, FLNC, FNIP1, FOXQ1, FREM1, FRG2B, FRMPD2, FSCN1, FUT1, FUT3, FXYD6, G0S2, GABBR2, GABRA3, GABRE, GABRQ, GADD45B, GALNT12, GALNT13, GALNT16, GARIN1A, GAS6, GBP1, GBP2, GBP5, GCNA, GDAP1L1, GFRA3, GFY, GIPC3, GJA1, GJC1, GLIPR1, GLP2R, GLT1D1, GNAI1, GOLGA6D, GPC2, GPER1, GPR101, GPR158, GPR179, GPR180, GPR35, GPR50, GPR83, GPSM3, GPX3, GREB1, GREM2, GRIA3, GRIK5, GRIP2, GRM4, GRM5, GRPR, GRTP1, GSTP1, H1-0, H2AC18, H2AC19, H2AC25, H2AC6, H2AC7, H2AC8, H2BC18, H2BC21, H2BC26, H2BC5, H3C4, H4C14, H4C15, H4C8, HAP1, HBA1, HBEGF, HBQ1, HCCS, HCN1, HCN4, HDX, HEATR4, HFE, HKDC1, HLA-DOA, HLA-DPA1, HLA-DQB1, HLA-DRB1, HMGA2, HS3ST1, HS3ST2, HSF2BP, HTR7, HYDIN, HYLS1, ICAM4, IFITM1, IFITM10, IGDCC3, IGF2, IGFBP3, IGSF1, IKBKE, IL13RA2, IL16, IL7, ING1, INHBE, INSC, INSM2, IPO5, IQUB, IRF8, IRGM, IRS2, IRS4, ITGA9, ITGAM, ITPR3, IZUMO4, JAM2, KCNE2, KCNJ2, KCNJ3, KCNJ4, KCNJ8, KCNK10, KCNK2, KCNMA1, KCNN2, KCNQ2, KCTD12, KCTD19, KDF1, KDM6A, KDR, KHDC1, KISS1R, KLC3, KLF4, KLHDC1, KLHL41, KRT17, KRT222, KRT80, LAMA1, LAMP1, LARP6, LCT, LENG1, LGALS3, LGSN, LIN28B, LMO2, LMO7, LNX1, LOXL4, LRAT, LRATD1, LRCH2, LRP2, LRP2BP, LRRC4, LRRC53, LRRC7, LRTM3, LSAMP, LUM, LURAP1L, LVRN, LZTS3, MACC1, MADCAM1, MAGEA12, MAGEA2, MAGEA2B, MAGEA3, MAGEA6, MAGEB17, MAGEC2, MAGEH1, MAL2, MAN1C1, MAP1LC3B, MAP3K7, MAP7D2, MAPK13, MASP2, MATK, MATN3, MCF2L, MEGF6, MEIG1, MEIOC, MEOX1, MEP1A, MERTK, MEST, MGAM, MGAM2, MGAT3, MID1IP1, MITF, MLXIPL, MMP12, MMP2, MMP8, MRC2, MROH8, MTG1, MUC22, MYC, MYCBP2, MYH15, MYO1A, MYO1H, MYOCD, MYOM2, MYOZ2, MYRIP, MZT1, NAXD, NCKAP1L, NCKAP5, NDFIP2, NDRG1, NECTIN4, NEDD9, NEFH, NEK11, NEK3, NES, NEUROD4, NHLH1, NHLRC1, NHS, NIBAN1, NKAIN1, NKX1-2, NKX6-2, NOL12, NOS2, NOXO1, NPIPB15, NPR3, NPTX1, NPW, NR1H4, NRG1, NRM, NRXN1, NT5E, NTN1, NTNG1, NUPR1, NXF3, NXPH2, NYNRIN, OASL, ODAD4, OLFM4, OPRD1, OR2B6, OSGIN1, OSTN, OTOP2, OVGP1, OXGR1, PACRG, PADI2, PAK3, PANX2, PAPLN, PAPPA, PAPPA2, PAQR8, PASD1, PAX7, PCCA, PCDH17, PCDH8, PCID2, PCOLCE, PCP4L1, PCSK1, PCSK2, PDE1C, PDE4A, PDE6G, PDZD4, PDZK1, PEG3, PEX5L, PGCKA1, PGR, PHEX, PHF24, PHLDA2, PHYHIPL, PID1, PIEZO2, PIK3CG, PKDCC, PLA2G3, PLA2G4C, PLA2G7, PLCL1, PLEKHA6, PLIN2, PLIN4, PLK2, PLK5, PLXND1, PNPLA3, PODNL1, POGLUT2, POU4F1, PPEF1, PPM1J, PPP1R15A, PPP2R2B, PPT2, PREX2, PRIM1, PRODH, PROK2, PROM1, PRRT1, PRSS36, PRSS8, PSG8, PTGER3, PTGER4, PTGFR, PTGIS, PTK7, PTPRH, PTPRN, RAB17, RAB20, RAB33A, RAB39B, RAB9A, RAC3, RAD9B, RADIL, RAP2A, RAPGEF3, RASA3, RASD1, RASGEF1A, RASSF4, RBM24, RBM26, RBP1, RBPMS2, RCSD1, RELN, RENBP, REPS2, RFPL4A, RFPL4AL1, RFTN2, RGS17, RGS6, RGS7BP, RHAG, RHOH, RIBC2, RIMBP2, RIN3, RINL, RNF148, RNF180, RNF183, RNLS, RORB, ROS1, RPL3L, RPP25, RUBCNL, RXFP1, RYR2, S100A16, SAMD12, SAMD9L, SARNP, SAXO2, SBSN, SCARA5, SCARF2, SCG2, SCG5, SCIN, SCN4B, SCNN1G, SCUBE1, SCUBE3, SDK2, SELENOM, SELENOP, SELL, SELPLG, SEMA3B, SEMA5B, SEPTIN12, SERPINB8, SERPINF1, SERTAD1, SESN2, SEZ6, SFN, SFRP1, SFRP5, SH2D4B, SH2D5, SH3BGR, SHFL, SHISA4, SHISAL2B, SHPK, SHROOM2, SIM1, SKOR2, SLAIN1, SLC15A1, SLC16A5, SLC16A7, SLC1A1, SLC24A3, SLC24A4, SLC25A29, SLC29A1, SLC35D2, SLC35D3, SLC38A4, SLC3A2, SLC43A3, SLC6A13, SLC6A9, SLC7A3, SLC9A3, SLITRK3, SMC1B, SMIM43, SMIM47, SMPD3, SMPX, SNAI1, SNAI2, SOCS1, SOX21, SOX3, SOX30, SPANXN5, SPARC, SPON1, SPRY2, SPX, SQLE, SRSF12, SSTR1, SSTR2, STAR, STC1, STK24, STK32A, STMN4, STS, STUM, STX8, STXBP5L, SULT1C4, SULT2A1, SV2B, SYN1, SYNDIG1, SYNDIG1L, SYT17, SYT2, SYT4, SYT5, TAC1, TAL1, TAP2, TAS1R3, TBC1D4, TBX15, TBX21, TBX4, TCAF2, TCEAL9, TCEANC, TCHH, TENM1, TENT5C, TERT, TEX30, TF, TFDP1, TFEB, TGDS, TGM3, THAP1, THBS1, THSD7B, TIAL1, TINCR, TIPE1, TLCD3B, TLL1, TM9SF2, TMC3, TMEM132E, TMEM151A, TMEM160, TMEM179, TMEM184A, TMEM200A, TMEM220, TMEM26, TMEM63B, TMEM79, TMPRSS5, TMPRSS9, TMSB4X, TMTC4, TNFRSF11B, TNFRSF12A, TNFRSF9, TNS2, TOX, TP63, TPH2, TPP2, TRAF5, TRAPPC5, TRIB3, TRMT9B, TRPC4, TRPC6, TRPM2, TSC22D3, TSHZ2, TSLP, TSPAN11, TSPAN18, TSPAN19, TSPOAP1, TTC21A, TTC34, TTYH3, TUBB3, TUBGCP3, TUFT1, TUSC1, TXK, TXLNB, TXNIP, TYW1B, UBAC2, UGGT2, UGT3A1, ULK2, UNC5A, UNC79, UNC80, UPF3A, USE1, USP17L2, USP17L7, VARS2, VAT1L, VAV1, VSTM2B, WDFY2, WDR4, WDR47, WNT5B, WNT6, WSCD2, XBP1, XKR7, YBX2, ZACN, ZBTB12, ZDHHC19, ZDHHC22, ZFP36, ZFX, ZIC2, ZIC3, ZIC5, ZNF208, ZNF222, ZNF280A, ZNF280C, ZNF354C, ZNF425, ZNF43, ZNF441, ZNF442, ZNF474, ZNF486, ZNF488, ZNF532, ZNF610, ZNF671, ZNF737, ZNF738, ZNF773, ZNF844, ZNF85, ZNF93, ZP3, ZRSR2

Column: pone.0208526.s002.xlsx-HUR_vs_GFP-ID
Genes (384): ACSBG1, ACVR1C, ACVRL1, ADAMTS16, ADCY10, ADCY2, ADGRB1, ALDH1A3, ALDH8A1, AMIGO1, AMOT, AMY2B, ANGPTL2, ANXA1, ARHGAP30, ARHGEF40, ARL14, ARMCX2, ASPRV1, ATP6V1G2, B4GALNT4, BAALC, BAD, BASP1, BCHE, BCL11B, BCO2, BEGAIN, BEST1, BIK, BMPER, BNIPL, BST1, BTBD19, C14orf39, C19orf38, C1QTNF4, C1S, C1orf116, C2orf78, CACNG4, CALB1, CAMKK1, CARNMT1, CASS4, CBR3, CCDC17, CCER2, CCND1, CCNP, CCR4, CD14, CD247, CD44, CD6, CD99, CDA, CDH7, CEBPE, CHRM3, CLDN9, CLSTN2, CMYA5, CNKSR2, CNN2, COL11A2, COL20A1, COL23A1, COL5A1, COL6A1, COL7A1, COL9A3, CPLX4, CPNE4, CPNE7, CPT1C, CREBRF, CRISPLD2, CRMP1, CRYM, CSDC2, CTSS, CTSZ, CXCL16, CYBB, CYP24A1, DCAF4L1, DCLK1, DDR2, DDX25, DLGAP1, DMRTA2, DNAH10, DNAH3, DNALI1, DPY19L3, DPYS, DPYSL4, DUSP26, DYNLT3, ECHDC2, EDNRB, EFCAB12, EFCAB13, EFR3A, EGFL7, EGLN3, ELAVL1, ELP2, EMILIN2, EPHA5, EPHA6, EPPK1, ERVMER34-1, ETV4, ETV7, EXOC2, F5, FAM194C, FAM43B, FGF13, FLI1, FLNA, FNDC7, FOSB, FOXQ1, FRG2, FRG2B, FRG2C, FSCN1, FSTL5, FUT3, GADD45B, GALNT13, GALNTL6, GARIN1A, GBP2, GCNA, GDF9, GFRA3, GIPC3, GK, GK3, GMDS, GPNMB, GPR173, GPRIN3, GTF2IRD2, H1-2, H2AC11, H2AC6, H2AC7, H2BC18, H2BC21, H2BC26, H2BC5, H4C5, H4C8, H4C9, HAL, HAP1, HAPSTR2, HBEGF, HDX, HPGD, HSD17B6, HTR1B, HTR6, IFI16, IMPG2, INPP5D, ISL1, ITGA10, ITGAM, ITGB1BP2, JAG2, KCND1, KCNIP2, KCNMB3, KIAA1217, KIF26A, KLHDC7A, KRTAP19-1, KRTAP19-5, LBX2, LDOC1, LINGO1, LOXL1, LRP1B, LRRC46, LRTM3, LSAMP, LSMEM1, LUM, LVRN, MACROD2, MAGEC1, MAGEE1, MAGEH1, MAMLD1, MAP7D2, MASP2, MATN3, MC1R, MCTP2, MDK, MEIOC, MEOX1, MFAP2, MIP, MLXIPL, MN1, MNMIP1, MOBP, MRC2, MYH15, MYLK4, MYO1A, NACC2, NALCN, NAP1L2, NAP1L3, NDUFS6, NEBL, NECTIN4, NEFH, NKX2-8, NPPB, NPR2, NPR3, NRIP3, NSUN2, OAS3, OR2W3, OSBPL7, OSCAR, OSTN, P2RX7, PABPC4L, PADI2, PAK3, PALM3, PAMR1, PANX2, PARVA, PAX1, PAX7, PCDH10, PCDH19, PCDHA10, PCDHA12, PCDHAC1, PCDHAC2, PCDHB2, PCDHGA1, PCK2, PCP4L1, PDE6G, PERM1, PGR, PHLDA2, PIEZO2, PIGZ, PIK3CG, PLA2G3, PLEKHA6, PLEKHN1, PLIN2, PLIN4, PPEF1, PPP2R2C, PRTFDC1, PSG4, PTCHD1, PTGFR, PTPRE, PTPRN, PTPRZ1, RAB3C, RAC2, RAC3, RASGRF1, RBP1, RFPL4A, RFPL4AL1, RGMA, RGS17, RNF135, RORB, RPL3L, RPLP2, RSPO4, RYR2, SALL3, SBSN, SCARA5, SCARF2, SCG2, SCIN, SCN3A, SCN9A, SCUBE3, SEC14L5, SEC31B, SECTM1, SELPLG, SEMA5B, SERPINE1, SERPINI1, SLC16A7, SLC22A17, SLC24A2, SLC25A1, SLC4A10, SLC6A13, SLC9A3, SLFN12L, SLITRK3, SLITRK5, SMIM47, SNAI1, SNTA1, SNTB1, SOX18, SOX5, SPTLC3, SRPX, SRRM5, ST3GAL1, STK31, STMN4, STRC, STRN3, STXBP6, SULT1A1, SYT1, SYT4, SYTL5, TAFA5, TAS1R3, TBXA2R, TC2N, TCEAL7, TCF24, TCHH, TENM1, TENT5B, TERT, TF, TLCD3B, TMEM121, TMEM151A, TMEM160, TMEM184A, TMEM220, TMEM229A, TMEM240, TNS2, TRANK1, TRAPPC5, TRIM58, TRIM6, TRIM73, TSHZ3, TSPO, TSPOAP1, TUBB3, TUSC1, USP17L7, VEGFC, VEPH1, WNT3A, XK, ZIC1, ZNF208, ZNF22, ZNF257, ZNF474, ZNF532, ZNF730, ZNF737, ZNF738, ZNF813, ZNF90

Column: pone.0208526.s002.xlsx-HUR_vs_GFP-Gene_Symbol
Genes (385): ACSBG1, ACVR1C, ACVRL1, ADAMTS16, ADCY10, ADCY2, ADGRB1, ALDH1A3, ALDH8A1, AMIGO1, AMOT, AMY2B, ANGPTL2, ANXA1, ARHGAP30, ARHGEF40, ARL14, ARMCX2, ASPRV1, ATP6V1G2, B4GALNT4, BAALC, BAD, BASP1, BCHE, BCL11B, BCO2, BEGAIN, BEST1, BIK, BMPER, BNIPL, BST1, BTBD19, C14orf39, C19orf38, C1QTNF4, C1S, C1orf116, C2orf78, CACNG4, CALB1, CAMKK1, CARNMT1, CASS4, CBR3, CCDC17, CCER2, CCND1, CCNP, CCR4, CD14, CD247, CD44, CD6, CD99, CDA, CDH7, CEBPE, CHRM3, CLDN9, CLSTN2, CMYA5, CNKSR2, CNN2, COL11A2, COL20A1, COL23A1, COL5A1, COL6A1, COL7A1, COL9A3, CPLX4, CPNE4, CPNE7, CPT1C, CREBRF, CRISPLD2, CRMP1, CRYM, CSDC2, CTSS, CTSZ, CXCL16, CYBB, CYP24A1, DCAF4L1, DCLK1, DDR2, DDX25, DLGAP1, DMRTA2, DNAH10, DNAH3, DNALI1, DPY19L3, DPYS, DPYSL4, DUSP26, DYNLT3, ECHDC2, EDNRB, EFCAB12, EFCAB13, EFR3A, EGFL7, EGLN3, ELAVL1, ELP2, EMILIN2, EPHA5, EPHA6, EPPK1, ERVMER34-1, ETV4, ETV7, EXOC2, F5, FAM194C, FAM43B, FGF13, FLI1, FLNA, FNDC7, FOSB, FOXQ1, FRG2, FRG2B, FRG2C, FSCN1, FSTL5, FUT3, GADD45B, GALNT13, GALNTL6, GARIN1A, GBP2, GCNA, GDF9, GFRA3, GIPC3, GJC1, GK, GMDS, GPNMB, GPR173, GPRIN3, GTF2IRD2, H1-2, H2AC11, H2AC6, H2AC7, H2BC18, H2BC21, H2BC26, H2BC5, H4C5, H4C8, H4C9, HAL, HAP1, HBEGF, HDX, HPGD, HSD17B6, HTR1B, HTR6, IFI16, IMPG2, INPP5D, ISL1, ITGA10, ITGAM, ITGB1BP2, JAG2, KCND1, KCNIP2, KCNMB3, KIAA1217, KIF26A, KLHDC7A, KRTAP19-1, KRTAP19-5, LBX2, LDOC1, LINGO1, LOXL1, LRP1B, LRRC46, LRTM3, LSAMP, LSMEM1, LUM, LVRN, MACROD2, MAGEC1, MAGEE1, MAGEH1, MAMLD1, MAP7D2, MASP2, MATN3, MC1R, MCTP2, MDK, MEIOC, MEOX1, MFAP2, MIP, MLXIPL, MN1, MNMIP1, MOBP, MRC2, MYH15, MYLK4, MYO1A, NACC2, NALCN, NAP1L2, NAP1L3, NDUFS6, NEBL, NECTIN4, NEFH, NKX2-8, NPEPL1, NPPB, NPR2, NPR3, NRIP3, NSUN2, OAS3, OR2W3, OSBPL7, OSCAR, OSTN, P2RX7, PABPC4L, PADI2, PAK3, PALM3, PAMR1, PANX2, PARVA, PAX1, PAX7, PCDH10, PCDH19, PCDHA10, PCDHA12, PCDHAC1, PCDHAC2, PCDHB2, PCDHGA1, PCK2, PCP4L1, PDE6G, PERM1, PGR, PHLDA2, PIEZO2, PIGZ, PIK3CG, PLA2G3, PLEKHA6, PLEKHN1, PLIN2, PLIN4, PPEF1, PPP2R2C, PRTFDC1, PSG4, PTCHD1, PTGFR, PTPRE, PTPRN, PTPRZ1, RAB3C, RAC2, RAC3, RASGRF1, RBP1, RFLNA, RFPL4A, RFPL4AL1, RGMA, RGS17, RNF135, RORB, RPL3L, RPLP2, RSPO4, RYR2, SALL3, SBSN, SCARA5, SCARF2, SCG2, SCIN, SCN3A, SCN9A, SCUBE3, SEC14L5, SEC31B, SECTM1, SELPLG, SEMA5B, SERPINE1, SERPINI1, SLC16A7, SLC22A17, SLC24A2, SLC25A1, SLC4A10, SLC6A13, SLC9A3, SLFN12L, SLITRK3, SLITRK5, SMIM47, SNAI1, SNTA1, SNTB1, SOX18, SOX5, SPTLC3, SRPX, SRRM5, ST3GAL1, STK31, STMN4, STRC, STRN3, STXBP6, SULT1A1, SYT1, SYT4, SYTL5, TAFA5, TAS1R3, TBXA2R, TC2N, TCEAL7, TCF24, TCHH, TENM1, TENT5B, TERT, TF, TLCD3B, TMEM121, TMEM151A, TMEM160, TMEM184A, TMEM220, TMEM229A, TMEM240, TNS2, TRANK1, TRAPPC5, TRIM58, TRIM6, TRIM73, TSHZ3, TSPO, TSPOAP1, TUBB3, TUSC1, USP17L7, VEGFC, VEPH1, WNT3A, XK, ZIC1, ZNF208, ZNF22, ZNF257, ZNF474, ZNF532, ZNF730, ZNF737, ZNF738, ZNF813, ZNF90

Column: pone.0208526.s003.xlsx-TIA1_vs_GFP_89_annotated_genes-FILTER_log2fold_TIA1_GFP_1_AND_padj_0_05_AND_exonBaseMean_500_OR_log2fold_TIA1_GFP_-1_AND_padj_0_05_AND_exonBaseMean_500
Caption: A summary of the number of DEU events is shown in Fig 4A–4C and **S3 Fig**  List of differentially spliced exons in GFP-TIA1b-, GFP-TIARb-, and GFP-HuR-expressing FT293 cells compared with GFP-expressing FT293 cells identified by RNA-Seq.(XLSX)  Click here for additional data file
Genes (56): ACTR2, ANP32A, ATP1A1, AURKB, BRD7, CCT3, CCT4, CDC5L, CEP89, CSDE1, DDX17, DDX24, DHX15, DPY19L3, ENOPH1, ERGIC3, FUS, GK5, GNAS, HNRNPDL, HNRNPR, HP1BP3, ILF3, KPNB1, LENG8, MCM2, NASP, NCAPD2, NLE1, NSUN2, NUB1, PANK2, PCNA, PPIG, PRDX6, PSMC4, PSMD2, SCARB1, SEC61B, SF3B1, SF3B2, SF3B3, SSRP1, STRAP, TAF5L, TBL3, TMED4, TOP1, TRIM28, UBA1, UBA2, UBE2I, USF1, YBX3, ZNF451, ZNF529

Column: pone.0208526.s003.xlsx-TIA1_vs_GFP_89_annotated_genes-Unnamed_1
Genes (57): ACTR2, ANP32A, ATP1A1, AURKB, BRD7, CCT3, CCT4, CDC5L, CEP89, CSDE1, DDX17, DDX24, DHX15, DPY19L3, ENOPH1, ERGIC3, FUS, GK5, GNAS, HNRNPDL, HNRNPR, HP1BP3, ILF3, KPNB1, LENG8, MCM2, NASP, NCAPD2, NDP, NLE1, NSUN2, NUB1, PANK2, PCNA, PPIG, PRDX6, PSMC4, PSMD2, SCARB1, SEC61B, SF3B1, SF3B2, SF3B3, SSRP1, STRAP, TAF5L, TBL3, TMED4, TOP1, TRIM28, UBA1, UBA2, UBE2I, USF1, YBX3, ZNF451, ZNF529

Column: pone.0208526.s003.xlsx-TIAR_vs_GFP_89_annotated_genes-FILTER_log2fold_TIAR_GFP_1_AND_padj_0_05_AND_exonBaseMean_500_OR_log2fold_TIAR_GFP_-1_AND_padj_0_05_AND_exonBaseMean_500
Genes (64): ATXN2L, CANX, CCT3, CCT4, CHD4, CIRBP, CLINT1, CSDE1, CSE1L, DDX24, DLD, DNAJA1, EIF1, EIF3B, EIF3G, EIF5, EPRS1, ETFA, FTSJ3, HAT1, HNRNPC, HNRNPM, HNRNPR, HNRNPUL1, HSPH1, ILF3, KARS1, KPNB1, LARS1, LSM2, METAP2, MRPS15, MYH10, MYO6, NASP, OST4, PABPC4, PNN, PPIG, PPP2R1A, PPP2R5E, PRC1, PRDX6, RAP1A, RPS21, RPS23, RSL1D1, SAT1, SF3B2, SQLE, SRSF10, SRSF11, SRSF3, SRSF7, STRAP, STUB1, TARS1, TASOR, TIAL1, TOP1, TTC1, UCHL1, XRCC5, YARS1

Column: pone.0208526.s003.xlsx-TIAR_vs_GFP_89_annotated_genes-Unnamed_1
Genes (65): ATXN2L, CANX, CCT3, CCT4, CHD4, CIRBP, CLINT1, CSDE1, CSE1L, DDX24, DLD, DNAJA1, EIF1, EIF3B, EIF3G, EIF5, EPRS1, ETFA, FTSJ3, HAT1, HNRNPC, HNRNPM, HNRNPR, HNRNPUL1, HSPH1, ILF3, KARS1, KPNB1, LARS1, LSM2, METAP2, MRPS15, MYH10, MYO6, NASP, NDP, OST4, PABPC4, PNN, PPIG, PPP2R1A, PPP2R5E, PRC1, PRDX6, RAP1A, RPS21, RPS23, RSL1D1, SAT1, SF3B2, SQLE, SRSF10, SRSF11, SRSF3, SRSF7, STRAP, STUB1, TARS1, TASOR, TIAL1, TOP1, TTC1, UCHL1, XRCC5, YARS1

Column: pone.0208526.s003.xlsx-HuR_vs_GFP_57_annotated_genes-Unnamed_1; pone.0208526.s003.xlsx-Hoja3-Unnamed_1
Genes (37): ALDOA, APP, ATP1A1, C12orf75, CALU, CANX, CCNB1, CCT6A, CLINT1, EIF3I, ERH, FASN, GLUL, GMNN, HMGB2, HNRNPH1, HP1BP3, HSP90AA1, KARS1, MCM2, MDH2, NASP, NDP, PAIP2, PLS3, RPL14, RPL27, RPRD1A, SQLE, SREK1, SSRP1, STRAP, TARS1, TRA2B, TRIM28, UBA2, YWHAQ

Column: pone.0208526.s003.xlsx-Hoja3-FILTER_log2fold_HUR_GFP_1_AND_padj_0_05_AND_exonBaseMean_500_OR_log2fold_HUR_GFP_-1_AND_padj_0_05_AND_exonBaseMean_500
Genes (36): ALDOA, APP, ATP1A1, C12orf75, CALU, CANX, CCNB1, CCT6A, CLINT1, EIF3I, ERH, FASN, GLUL, GMNN, HMGB2, HNRNPH1, HP1BP3, HSP90AA1, KARS1, MCM2, MDH2, NASP, PAIP2, PLS3, RPL14, RPL27, RPRD1A, SQLE, SREK1, SSRP1, STRAP, TARS1, TRA2B, TRIM28, UBA2, YWHAQ
